Paper: PMC7418262
Gene lists read by software from the paper's tables and supplementary files (Rummagene). Names were converted to human gene symbols, whatever the organism studied; row order is not kept.

Column: sj-xlsx-1-mso-10.1177_2055217320946784.xlsx-Table_S2-Table_S2_-_Transcripts_with_differentially_expressed_splice_junction_reads_in_MS_versus_healthy_controls
Caption: sj-xlsx-1-mso-10.1177_2055217320946784 - Supplemental material for Blood platelet RNA enables the detection of multiple sclerosis  Click here for additional data file
Genes (1183): ABCA3, ABCE1, ABCF3, ABHD12, ABI2, ABTB3, ACAP1, ACAP2, ACD, ACSBG1, ACSL4, ACTB, ACTG1, ACTN1, ACTN4, ACTR1A, ACTR3B, ACYP2, ADCY3, ADD1, ADH5, ADI1, ADK, ADRM1, ADSL, AFAP1L2, AFG3L2, AFTPH, AGGF1, AGO1, AGO2, AHCYL1, AK3, AK6, AKAP7, AKAP9, AKR7A2, AKT1, ALAS2, ALDOA, ALKBH5, AMPD2, ANAPC5, ANKH, ANKIB1, ANKRD12, ANKRD26, ANKRD36, ANKRD36B, ANKRD36C, ANP32E, ANTXR2, ANXA11, ANXA7, AP1M2, AP1S2, AP2S1, AP3B1, AP5M1, AP5Z1, APCDD1, APIP, APLF, APOBEC3C, APOBEC3G, APOOL, ARF5, ARFGEF1, ARFGEF2, ARG2, ARGLU1, ARHGAP10, ARHGAP17, ARHGAP21, ARID2, ARID4A, ARID4B, ARIH2, ARL8B, ARLN, ARMC3, ARPC1B, ARPC2, ARRB1, ARRDC2, ARRDC3, ASAH1, ASH2L, ASPH, ASRGL1, ATAD2B, ATF2, ATF7IP, ATG3, ATG4D, ATIC, ATP11A, ATP2A3, ATP5MG, ATP5MJ, ATP6V0A1, ATP6V0D1, ATP6V1A, ATP6V1C1, ATPAF1, ATRX, ATXN2, BABAM2, BAG1, BANK1, BAP1, BARD1, BAX, BBX, BCL2L1, BDP1, BEX3, BICD2, BLZF1, BOD1L1, BPTF, BRD3, BRD8, BROX, BTBD1, BTBD2, BUD31, C12orf57, C1QBP, C1orf198, C2CD2L, CA13, CALCOCO2, CALM1, CALU, CAMTA2, CAPZA1, CARD16, CARMIL2, CASP9, CAV2, CBL, CBX3, CBX7, CC2D1B, CCAR1, CCDC174, CCDC18, CCDC25, CCDC28A, CCDC30, CCDC47, CCDC66, CCDC7, CCDC82, CCDC88A, CCDC90B, CCDC91, CCDC92, CCND3, CCNY, CCS, CCSER2, CD22, CD244, CD2AP, CD3E, CD58, CD6, CD82, CD9, CDC14B, CDC34, CDC37, CDC42BPA, CDC5L, CDK10, CDK16, CDKN2D, CDS2, CENPC, CENPE, CENPK, CEP162, CEP192, CEP290, CEP295, CEP350, CEP57, CEP70, CEP85L, CEP95, CERS5, CERT1, CFAP161, CFAP36, CFL1, CHD1, CHD3, CHD6, CHMP1A, CHMP2B, CIAO2B, CIRSR, CKAP5, CLASP1, CLEC1B, CLEC2D, CLEC2L, CLIP2, CLK1, CLMN, CLN8, CMC1, CNN1, CNOT2, CNOT6L, CNOT7, CNTLN, CNTRL, CNTROB, COMMD6, COMT, COPA, COPS3, COQ2, CORO1C, COTL1, CPEB2, CPNE5, CPT1A, CREBL2, CREM, CRYL1, CS, CSE1L, CSNK1G2, CSPP1, CSRP1, CST7, CTBP1, CTCF, CTDSP2, CTNNA1, CTNNB1, CTR9, CTSA, CTTN, CUEDC2, CUX1, CWC15, CWC27, CWF19L2, DAAM1, DAP, DAPK3, DBNL, DCAF12, DCAF6, DCAKD, DCLRE1A, DCTN2, DCTN4, DCUN1D1, DCUN1D4, DDB1, DDX10, DDX17, DDX21, DDX23, DDX42, DDX56, DDX60, DDX60L, DEK, DENND2D, DENND3, DENND4A, DENND6B, DERA, DGAT1, DGCR2, DGKA, DGKG, DGUOK, DHX29, DHX36, DHX38, DHX8, DIAPH1, DKC1, DMAC2L, DMTF1, DMXL1, DNAJA2, DNAJC19, DNAJC2, DNAJC3, DNAJC7, DNM1, DNMT1, DOCK5, DOK2, DPCD, DR1, DYNC1H1, DYNC1LI1, DYNC2I1, DYNLL1, DYNLT1, DZIP3, EDF1, EED, EEF1D, EFCAB13, EFCAB14, EFHC1, EFTUD2, EGLN3, EHD1, EHMT1, EIF1AX, EIF2AK2, EIF2S3, EIF3A, EIF3J, EIF4A2, EIF4E2, EIF4EBP2, EIF4G1, EIF5B, ELAVL1, ELF1, ELOVL1, ELP1, ELP2, EMC2, ENO1, EP300, EPHX2, EPSTI1, ERC1, ESAM, ESF1, ETS2, EVA1B, EVA1C, EVL, EXOC6, EXOSC9, EZH2, F13A1, FAH, FAM133B, FAM13B, FAM204A, FARSA, FBL, FBXL3, FBXL4, FBXO21, FBXO7, FCHO1, FER, FERMT3, FGD4, FHIP2A, FHL1, FKBP1A, FKBP3, FKBP5, FNBP1L, FOXN2, FRA10AC1, FRG1, FRYL, FSTL4, FUNDC2, FUT8, G3BP2, GADD45A, GALM, GART, GAS2L1, GBP4, GCC2, GDI2, GET3, GFM1, GID8, GIGYF2, GINM1, GLB1, GLO1, GLRX3, GLYATL2, GLYR1, GMCL1, GMIP, GMPPA, GMPS, GNA12, GNA15, GNAI2, GNAZ, GNB1, GNB5, GNL2, GNL3, GNL3L, GNPAT, GOLGA2, GOLGA4, GOLGB1, GOLPH3, GPAA1, GPATCH8, GPBP1, GPR137, GPSM3, GRAMD1A, GRAP2, GRK4, GSN, GSR, GSTM2, GTF2A1, GTF2A2, GTF2B, GUCY1A1, H2BC15, H3-3A, H4C8, HAT1, HAUS6, HBB, HBG2, HBP1, HBQ1, HDAC8, HDAC9, HDDC2, HEMGN, HERC2, HERC5, HERC6, HIPK3, HLA-DQA1, HLA-DQB1, HLA-DRB5, HLTF, HMCES, HMGB2, HMGCL, HMOX2, HNRNPAB, HNRNPUL1, HOOK3, HPRT1, HPS1, HSD17B12, HSD17B4, HTRA2, HYCC1, IBTK, ICAM2, ID2, IDS, IFI16, IFI44, IFI6, IFITM3, IFT122, IFT25, IFT74, IFT81, IGFBP2, IKBKB, IL13RA1, IL17RA, IL6ST, IL7R, ING3, ING5, INPP5A, INPPL1, INTS3, INTS6, IRAK4, IRF3, ITCH, ITGA2, ITGB1BP1, ITGB5, ITM2A, ITPRID2, ITSN2, JAK2, JAM3, JKAMP, KANSL3, KAT2B, KCTD10, KCTD20, KDELR2, KDM6A, KDM7A, KIAA0586, KIAA0930, KIDINS220, KIF14, KIF1B, KIF20B, KIF22, KIFAP3, KIN, KLHDC3, KLHL6, KLRF1, KMT2A, KMT2C, KMT2E, KPNA5, KRI1, KSR1, KTN1, LAP3, LARP4, LARP7, LDLRAP1, LEPROTL1, LIG1, LINS1, LIPA, LMAN1, LMNA, LONRF1, LST1, LTB, LTBP3, LTF, LUC7L3, LXN, LY6E, LY6G6F, LYN, LYPLA1, LYPLA2, LYST, MAF1, MAGED2, MAGT1, MAN1A2, MANBA, MAP2K3, MAP2K4, MAP4, MAPK1IP1L, MAPKAP1, MAPKAPK3, MAPRE1, MARCHF6, MARCHF8, MARK2, MARK3, MATK, MAVS, MBD4, MBD5, MBTD1, MBTPS1, MCM7, MCU, MDN1, ME2, MEA1, MED13, MEF2C, METAP1, METAP2, METTL22, METTL5, MFF, MFSD12, MIA3, MICU2, MIER1, MIF4GD, MIIP, MINDY1, MITD1, MITF, MKLN1, MNAT1, MPHOSPH10, MPHOSPH8, MPHOSPH9, MPL, MPP7, MPV17, MRPL11, MRPL28, MRPL42, MRPL48, MSL3, MSN, MSRB3, MTDH, MTIF3, MTRR, MUS81, MX1, MYCBP2, MYL6, MYLK, MYO18A, MYO5A, MYO9A, N4BP2L2, NAA16, NADSYN1, NAE1, NAMPT, NASP, NAT10, NBAS, NBDY, NCF2, NCK2, NCKAP1, NCKIPSD, NCOA1, NDRG3, NDUFAF3, NDUFB1, NDUFC1, NEK1, NEK4, NEXN, NFATC2IP, NFE2L2, NFYC, NHERF1, NINJ1, NIPAL3, NIPSNAP2, NKAP, NKTR, NME7, NMI, NNT, NOL8, NOP10, NOP58, NPAT, NPC2, NPIPB4, NPLOC4, NPTN, NR1H2, NR3C1, NRGN, NSD1, NUCKS1, NUDC, NUDT21, NUDT4, NUP133, NUP155, NUP160, NUP93, NUSAP1, OAS2, OAZ2, ODF2L, OFD1, OGA, OLA1, ORMDL1, OSBP2, OSBPL9, OSTF1, OXNAD1, PACSIN2, PADI4, PANX1, PAPSS1, PAPSS2, PARD3, PARK7, PARP10, PARP12, PARP14, PARP9, PARVB, PARVG, PAXBP1, PAXX, PCM1, PCSK6, PCYT1B, PDAP1, PDCD10, PDCD6IP, PDHB, PDIA3, PDK3, PDS5B, PF4V1, PGAM1, PGD, PGK1, PGM2L1, PHACTR2, PHF11, PHF14, PHF3, PHGDH, PIAS4, PIBF1, PIGN, PIK3C3, PIK3CG, PIM2, PIP5K1C, PITPNB, PKN1, PKN2, PLA2G4C, PLA2G7, PLAAT1, PLAAT4, PLEKHA5, PLEKHB2, PLIN3, PLPP5, PLSCR1, PMS1, PMVK, PNKD, PNN, PNP, POLDIP3, POLK, POLR2G, POLR3G, POMP, PPBP, PPHLN1, PPID, PPIE, PPIG, PPIL4, PPM1A, PPM1K, PPP1CA, PPP1CB, PPP1R12C, PPP1R18, PPP2CA, PPP2CB, PPP2R3C, PRDX5, PRIM1, PRKAR2B, PRKCB, PRKCD, PRKCQ, PROS1, PROSER2, PRPF38B, PRPSAP1, PRRC2C, PSAP, PSIP1, PSMA3, PSMC1, PSME3IP1, PSME4, PSMG2, PSPC1, PTDSS1, PTK2, PTPN1, PTPN12, PTPN4, PTPRA, PTPRJ, PTPRN, PUM2, PYGB, QSOX1, QTMAN, RAB11B, RAB1A, RAB34, RAB37, RAB3GAP2, RAB5A, RAB5B, RAB6B, RAB7A, RAD21, RAD50, RANGAP1, RARS1, RARS2, RASA1, RASAL3, RBBP4, RBBP6, RBBP7, RBM23, RBM25, RBM26, RBM38, RBM39, RBM6, RBPMS2, RCHY1, RECQL, REL, RELCH, REPS1, REPS2, REV1, RFC1, RGS14, RGS3, RHOA, RIF1, RILPL2, RIPK2, RIPOR3, RMND5A, RNF11, RNF130, RNF145, RNF168, RNF214, RNF24, RNF40, RNF6, RNPEPL1, ROCK1, ROGDI, RPAP3, RPL11, RPL29, RPL30, RPL41, RPN1, RPS21, RPS25, RPS26, RPS27L, RPS28, RPS6KA3, RRM1, RSF1, RSRC1, RSU1, RTF1, RTN1, RUFY2, RUNX3, RWDD1, RYR2, SANBR, SAP18, SART3, SBDS, SBF1, SCAMP1, SCAPER, SCLT1, SCYL1, SDCCAG8, SEC11C, SEC14L5, SEC24B, SEC62, SECISBP2, SECISBP2L, SEL1L3, SELENOT, SELENOW, SENP6, SERF2, SERINC1, SERINC3, SERP1, SERPINE2, SERPING1, SERPINI1, SESTD1, SET, SETD2, SETDB2, SF3A1, SF3A2, SF3B1, SFSWAP, SFXN3, SH3BGRL, SH3BGRL2, SH3TC2, SIK3, SIPA1L1, SKIC3, SLA2, SLAIN2, SLC24A3, SLC25A1, SLC25A3, SLC25A39, SLC25A43, SLC27A3, SLC35E1, SLC39A4, SLC3A2, SLC44A1, SLC9D1, SLK, SLTM, SMAP1, SMARCA5, SMARCC1, SMC2, SMC3, SMC4, SMIM29, SMS, SMTN, SNF8, SNRNP200, SNRNP48, SNRPA1, SNRPC, SNRPG, SNW1, SNX19, SNX3, SNX4, SON, SORT1, SOS1, SP140, SP140L, SPAST, SPCS2, SPOCD1, SPOP, SPPL3, SPTSSA, SPX, SREBF2, SREK1, SREK1IP1, SRGN, SRSF10, SRSF11, SRSF2, SRSF3, SRSF9, SSBP2, SSH2, ST3GAL3, STAG1, STAG2, STAM, STAT1, STAT3, STAT5A, STIM1, STIM2, STIP1, STK38, STK39, STK40, STRAP, STRIP2, STRN3, STXBP2, STYX, SUB1, SUMO2, SUPT16H, SURF4, SUSD1, SVBP, SVIL, SYNCRIP, SYNE2, SYPL1, SYTL1, TAB2, TADA3, TAF10, TALDO1, TAOK1, TAP1, TAPT1, TASOR, TBC1D1, TBC1D17, TBC1D20, TBC1D25, TBC1D31, TBCK, TBK1, TBL3, TBXA2R, TCF7, TDP2, TDRP, TENT2, TESC, TGFB1, THAP12, THOC5, THRAP3, THRB, THUMPD1, TIMM22, TIMMDC1, TINF2, TKFC, TMCO1, TMED3, TMED4, TMED9, TMEM160, TMEM259, TMEM64, TMEM70, TMF1, TMOD3, TMSB10, TMX4, TNFSF13B, TNIK, TNKS2, TNNC2, TNRC6C, TOLLIP, TOP2A, TOP2B, TPCN1, TPI1, TPM3, TPMT, TPP1, TPP2, TPR, TPRKB, TRAPPC10, TRAPPC4, TRAPPC9, TREML1, TRIM24, TRIM58, TRIP10, TRIP11, TRMT1, TSPAN14, TSPAN33, TSPAN9, TSR2, TTC27, TTC3, TTN, TUBA1B, TUBA1C, TUBA4A, TUBB, TUBB1, TUBB4B, TUBGCP2, TUT4, TXNDC12, TXNDC17, U2SURP, UBA1, UBAC2, UBAP2, UBASH3B, UBE2B, UBE2I, UBE2L6, UBE2O, UBE2Q2, UBE2Z, UBE3C, UBL5, UBP1, UBR1, UBR3, UBR5, UBXN4, UFC1, UGGT2, UPF3B, UQCR10, UQCRB, USP10, USP15, USP16, USP22, USP28, USP31, USP34, USP4, USP48, USP5, USP8, USP9X, UTP18, UTRN, UXT, VCL, VDAC1, VDAC2, VDR, VEZT, VGLL4, VIL1, VPS13A, VPS13B, VPS13C, VPS26A, VPS37B, VRK1, VRK3, VTA1, WAPL, WASF2, WBP4, WDR13, WDR26, WDR48, WDR70, WDR75, WIPI1, WIPI2, WSB2, WTAP, WWC3, WWP2, XAF1, XPA, XPO1, XRN1, YBX3, YIF1B, YTHDC1, YWHAB, YWHAH, YWHAQ, ZC3H13, ZC3H14, ZC3H6, ZC3H7A, ZC3HAV1, ZCCHC17, ZDHHC7, ZFC3H1, ZFYVE21, ZMAT2, ZMAT3, ZMYM5, ZMYND8, ZNF148, ZNF185, ZNF326, ZNF335, ZNF385D, ZNF438, ZNF451, ZNF638, ZNFX1, ZRANB2, ZRSR2

Column: sj-xlsx-1-mso-10.1177_2055217320946784.xlsx-Table_S2-Unnamed_1
Caption: sj-xlsx-1-mso-10.1177_2055217320946784 - Supplemental material for Blood platelet RNA enables the detection of multiple sclerosis  Click here for additional data file
Genes (1190): ABCA3, ABCE1, ABCF3, ABHD12, ABI2, ABTB3, ACAP1, ACAP2, ACD, ACSBG1, ACSL4, ACTB, ACTG1, ACTN1, ACTN4, ACTR1A, ACTR3B, ACYP2, ADCY3, ADD1, ADH5, ADI1, ADK, ADRM1, ADSL, AFAP1L2, AFG3L2, AFTPH, AGGF1, AGO1, AGO2, AHCYL1, AK3, AKAP7, AKAP9, AKR7A2, AKT1, ALAS2, ALDOA, ALKBH5, AMPD2, ANAPC5, ANKH, ANKIB1, ANKRD12, ANKRD26, ANKRD36, ANKRD36B, ANKRD36C, ANP32E, ANTXR2, ANXA11, ANXA7, AP1M2, AP1S2, AP2S1, AP3B1, AP5M1, AP5Z1, APCDD1, APIP, APLF, APOBEC3C, APOBEC3G, APOOL, ARF5, ARFGEF1, ARFGEF2, ARG2, ARGLU1, ARHGAP10, ARHGAP17, ARHGAP21, ARID2, ARID4A, ARID4B, ARIH2, ARL8B, ARLN, ARMC3, ARPC1B, ARPC2, ARRB1, ARRDC2, ARRDC3, ASAH1, ASH2L, ASPH, ASRGL1, ATAD2B, ATF2, ATF7IP, ATG3, ATG4D, ATIC, ATP11A, ATP2A3, ATP5MG, ATP5MJ, ATP6V0A1, ATP6V0D1, ATP6V1A, ATP6V1C1, ATPAF1, ATRX, ATXN2, BABAM2, BAG1, BANK1, BAP1, BARD1, BAX, BBX, BCL2L1, BDP1, BEX3, BICD2, BLZF1, BOD1L1, BPTF, BRD3, BRD8, BROX, BTBD1, BTBD2, BUD31, C12orf57, C1QBP, C1orf198, C2CD2L, CA13, CALCOCO2, CALM1, CALU, CAMTA2, CAPZA1, CARD16, CARMIL2, CASP9, CAV2, CBL, CBX3, CBX7, CC2D1B, CCAR1, CCDC174, CCDC18, CCDC25, CCDC28A, CCDC30, CCDC47, CCDC66, CCDC7, CCDC82, CCDC88A, CCDC90B, CCDC91, CCDC92, CCND3, CCNY, CCS, CCSER2, CD22, CD244, CD2AP, CD3E, CD58, CD6, CD82, CD9, CDC14B, CDC34, CDC37, CDC42BPA, CDC5L, CDK10, CDK16, CDKN2D, CDS2, CENPC, CENPE, CENPK, CEP162, CEP192, CEP290, CEP295, CEP350, CEP57, CEP70, CEP85L, CEP95, CERS5, CERT1, CFAP161, CFAP36, CFL1, CHD1, CHD3, CHD6, CHMP1A, CHMP2B, CIAO2B, CIRSR, CKAP5, CLASP1, CLEC1B, CLEC2D, CLEC2L, CLIP2, CLK1, CLMN, CLN8, CMC1, CNN1, CNOT2, CNOT6L, CNOT7, CNTLN, CNTRL, CNTROB, COMMD6, COMT, COPA, COPS3, COQ2, CORO1C, COTL1, CPEB2, CPNE5, CPT1A, CREBL2, CREM, CRYL1, CS, CSE1L, CSNK1G2, CSPP1, CSRP1, CST7, CTBP1, CTCF, CTDSP2, CTNNA1, CTNNB1, CTR9, CTSA, CTTN, CUEDC2, CUX1, CWC15, CWC27, CWF19L2, DAAM1, DAP, DAPK3, DBNL, DCAF12, DCAF6, DCAKD, DCLRE1A, DCTN2, DCTN4, DCUN1D1, DCUN1D4, DDB1, DDX10, DDX17, DDX21, DDX23, DDX42, DDX52, DDX56, DDX60, DDX60L, DEK, DENND2D, DENND3, DENND4A, DENND6B, DERA, DGAT1, DGCR2, DGKA, DGKG, DGUOK, DHX29, DHX36, DHX38, DHX8, DIAPH1, DKC1, DMAC2L, DMTF1, DMXL1, DNAJA2, DNAJC19, DNAJC2, DNAJC3, DNAJC7, DNM1, DNMT1, DOCK5, DOK2, DPCD, DR1, DYNC1H1, DYNC1LI1, DYNC2I1, DYNLL1, DYNLT1, DZIP3, EDF1, EED, EEF1D, EFCAB13, EFCAB14, EFHC1, EFTUD2, EGLN3, EHD1, EHMT1, EIF1AX, EIF2AK2, EIF2S3, EIF3A, EIF3J, EIF4A2, EIF4E2, EIF4EBP2, EIF4G1, EIF5B, ELAVL1, ELF1, ELOVL1, ELP1, ELP2, EMC2, ENO1, EP300, EPHX2, EPSTI1, ERC1, ESAM, ESF1, ETS2, EVA1B, EVA1C, EVL, EXOC6, EXOSC9, EZH2, F13A1, FAH, FAM133B, FAM13B, FAM204A, FARSA, FBL, FBXL3, FBXL4, FBXO21, FBXO7, FCHO1, FER, FERMT3, FGD4, FHIP2A, FHL1, FKBP1A, FKBP3, FKBP5, FNBP1L, FOXN2, FRA10AC1, FRG1, FRYL, FSTL4, FUNDC2, FUT8, G3BP2, GADD45A, GALM, GART, GAS2L1, GBP4, GCC2, GDI2, GET3, GFM1, GGNBP2, GID8, GIGYF2, GINM1, GLB1, GLO1, GLRX3, GLYATL2, GLYR1, GMCL1, GMIP, GMPPA, GMPS, GNA12, GNA15, GNAI2, GNAZ, GNB1, GNB5, GNL2, GNL3, GNL3L, GNPAT, GOLGA2, GOLGA4, GOLGB1, GOLPH3, GPAA1, GPATCH8, GPBP1, GPR137, GPSM3, GRAMD1A, GRAP2, GRK4, GSN, GSR, GSTM2, GTF2A1, GTF2A2, GTF2B, GUCY1A1, H2BC15, H3-3A, H4C8, HAT1, HAUS6, HBB, HBG2, HBP1, HBQ1, HDAC8, HDAC9, HDDC2, HEMGN, HERC2, HERC5, HERC6, HIPK3, HLA-DQA1, HLA-DQB1, HLA-DRB5, HLTF, HMCES, HMGB2, HMGCL, HMOX2, HNRNPAB, HNRNPUL1, HOOK3, HPRT1, HPS1, HSD17B12, HSD17B4, HTRA2, HYCC1, IBTK, ICAM2, ID2, IDS, IFI16, IFI44, IFI6, IFITM3, IFT122, IFT25, IFT74, IFT81, IGFBP2, IKBKB, IKBKG, IL13RA1, IL17RA, IL6ST, IL7R, ING3, ING5, INPP5A, INPPL1, INTS3, INTS6, IRAK4, IRF3, ITCH, ITGA2, ITGB1BP1, ITGB5, ITM2A, ITPRID2, ITSN2, JAK2, JAM3, JKAMP, KANSL3, KAT2B, KCTD10, KCTD20, KDELR2, KDM6A, KDM7A, KIAA0586, KIAA0930, KIDINS220, KIF14, KIF1B, KIF20B, KIF22, KIFAP3, KIN, KLHDC3, KLHL6, KLRF1, KMT2A, KMT2C, KMT2E, KPNA5, KRI1, KSR1, KTN1, LAP3, LARP4, LARP7, LDLRAP1, LEPROTL1, LIG1, LINS1, LIPA, LMAN1, LMNA, LONRF1, LST1, LTB, LTBP3, LTF, LUC7L3, LXN, LY6E, LY6G6F, LYN, LYPLA1, LYPLA2, LYST, MAF1, MAGED2, MAGT1, MAN1A2, MANBA, MAP2K3, MAP2K4, MAP4, MAPK1IP1L, MAPKAP1, MAPKAPK3, MAPRE1, MARK2, MARK3, MATK, MAVS, MBD4, MBD5, MBTD1, MBTPS1, MCM7, MCU, MDN1, ME2, MEA1, MED13, MEF2C, METAP1, METAP2, METTL22, METTL5, MFF, MFSD12, MIA3, MICU2, MIER1, MIF4GD, MIIP, MINDY1, MITD1, MITF, MKLN1, MNAT1, MPHOSPH10, MPHOSPH8, MPHOSPH9, MPL, MPP7, MPV17, MRPL11, MRPL28, MRPL42, MRPL48, MSL3, MSN, MSRB3, MTDH, MTIF3, MTRR, MUS81, MX1, MYCBP2, MYL6, MYLK, MYO18A, MYO5A, MYO9A, N4BP2L2, NAA16, NADSYN1, NAE1, NAMPT, NASP, NAT10, NBAS, NBPF10, NCF2, NCK2, NCKAP1, NCKIPSD, NCOA1, NCOA4, NCOR2, NDRG3, NDUFAF3, NDUFB1, NDUFC1, NEK1, NEK4, NEXN, NFATC2IP, NFE2L2, NFYC, NHERF1, NINJ1, NIPAL3, NIPSNAP2, NKAP, NKTR, NME7, NMI, NNT, NOL8, NOP10, NOP58, NPAT, NPC2, NPIPB4, NPLOC4, NPTN, NR1H2, NR3C1, NRGN, NSD1, NUCKS1, NUDC, NUDT21, NUDT4, NUP133, NUP155, NUP160, NUP93, NUSAP1, OAS2, OAZ2, ODF2L, OFD1, OGA, OLA1, ORAI1, ORMDL1, OSBP2, OSBPL9, OSTF1, OXNAD1, PACSIN2, PADI4, PANX1, PAPSS1, PAPSS2, PARD3, PARK7, PARP10, PARP12, PARP14, PARP9, PARVB, PARVG, PAXBP1, PAXX, PCM1, PCSK6, PCYT1B, PDAP1, PDCD10, PDCD6IP, PDHB, PDIA3, PDK3, PDS5B, PF4V1, PGAM1, PGD, PGK1, PGM2L1, PHACTR2, PHF11, PHF14, PHF3, PHGDH, PIAS4, PIBF1, PIGN, PIK3C3, PIK3CG, PIM2, PIP5K1C, PITPNB, PKN1, PKN2, PLA2G4C, PLA2G7, PLAAT1, PLAAT4, PLEKHA5, PLEKHB2, PLIN3, PLPP5, PLSCR1, PMS1, PMVK, PNKD, PNN, PNP, POLDIP3, POLK, POLR2G, POLR3G, POMP, PPBP, PPHLN1, PPID, PPIE, PPIG, PPIL4, PPM1A, PPM1K, PPP1CA, PPP1CB, PPP1R12C, PPP1R18, PPP2CA, PPP2CB, PPP2R3C, PPP4R3B, PRDX5, PRIM1, PRKAR2B, PRKCB, PRKCD, PRKCQ, PROS1, PROSER2, PRPF38B, PRPSAP1, PRRC2C, PSAP, PSIP1, PSMA3, PSMB3, PSMC1, PSME3IP1, PSME4, PSMG2, PSPC1, PTDSS1, PTK2, PTPN1, PTPN12, PTPN4, PTPRA, PTPRJ, PTPRN, PUM2, PYGB, QSOX1, QTMAN, RAB11B, RAB1A, RAB34, RAB37, RAB3GAP2, RAB5A, RAB5B, RAB6B, RAB7A, RAD21, RAD50, RANGAP1, RARS1, RARS2, RASA1, RASAL3, RBBP4, RBBP6, RBBP7, RBM23, RBM25, RBM26, RBM38, RBM39, RBM6, RBPMS2, RCHY1, RECQL, REL, RELCH, REPS1, REPS2, REV1, RFC1, RGS14, RGS3, RHOA, RIF1, RILPL2, RIPK2, RIPOR3, RMND5A, RNF11, RNF130, RNF145, RNF168, RNF214, RNF24, RNF40, RNF6, RNPEPL1, ROCK1, ROGDI, RPAP3, RPL11, RPL29, RPL30, RPL41, RPN1, RPS21, RPS25, RPS26, RPS27L, RPS28, RPS6KA3, RRM1, RSF1, RSRC1, RSU1, RTF1, RTN1, RUFY2, RUNX3, RWDD1, RYR2, SANBR, SAP18, SART3, SBDS, SBF1, SCAMP1, SCAPER, SCLT1, SCYL1, SDCCAG8, SEC11C, SEC14L5, SEC22B, SEC24B, SEC62, SECISBP2, SECISBP2L, SEL1L3, SELENOW, SENP6, SERF2, SERINC1, SERINC3, SERP1, SERPINE2, SERPING1, SERPINI1, SESTD1, SET, SETD2, SETDB2, SF3A1, SF3A2, SF3B1, SFSWAP, SFXN3, SH3BGRL, SH3BGRL2, SH3TC2, SIK3, SIPA1L1, SKIC3, SLA2, SLAIN2, SLC24A3, SLC25A1, SLC25A3, SLC25A39, SLC25A43, SLC27A3, SLC35E1, SLC39A4, SLC3A2, SLC44A1, SLC9D1, SLK, SLTM, SMAP1, SMARCA5, SMARCC1, SMC2, SMC3, SMC4, SMIM29, SMS, SMTN, SNF8, SNRNP200, SNRNP48, SNRPA1, SNRPC, SNRPG, SNW1, SNX19, SNX3, SNX4, SOD2, SON, SORT1, SOS1, SP140, SP140L, SPAST, SPCS2, SPOCD1, SPOP, SPPL3, SPTSSA, SPX, SREBF2, SREK1, SREK1IP1, SRGN, SRSF10, SRSF11, SRSF2, SRSF3, SRSF9, SSBP2, SSH2, ST3GAL3, STAG1, STAG2, STAM, STAT1, STAT3, STAT5A, STIM1, STIM2, STIP1, STK38, STK39, STK40, STRAP, STRIP2, STRN3, STXBP2, STYX, SUB1, SUMO2, SUPT16H, SURF4, SUSD1, SVBP, SVIL, SYNCRIP, SYNE2, SYPL1, SYTL1, TAB2, TADA3, TAF10, TAF9, TALDO1, TAOK1, TAP1, TAPT1, TASOR, TBC1D1, TBC1D17, TBC1D20, TBC1D25, TBC1D31, TBCK, TBK1, TBL3, TBXA2R, TCF7, TDP2, TDRP, TENT2, TESC, TGFB1, THAP12, THOC5, THRAP3, THRB, THUMPD1, TIMM22, TIMMDC1, TINF2, TKFC, TMCO1, TMED3, TMED4, TMED9, TMEM160, TMEM259, TMEM64, TMEM70, TMF1, TMOD3, TMSB10, TMX4, TNFSF13B, TNIK, TNKS2, TNNC2, TNRC6C, TOLLIP, TOP2A, TOP2B, TPCN1, TPI1, TPM3, TPMT, TPP1, TPP2, TPR, TPRKB, TRAPPC10, TRAPPC4, TRAPPC9, TREML1, TRIM24, TRIM58, TRIP10, TRIP11, TRMT1, TSPAN14, TSPAN33, TSPAN9, TSR2, TTC27, TTC3, TTN, TUBA1B, TUBA1C, TUBA4A, TUBB, TUBB1, TUBB4B, TUBGCP2, TUT4, TXNDC12, TXNDC17, U2SURP, UBA1, UBAC2, UBAP2, UBASH3B, UBE2B, UBE2I, UBE2L6, UBE2O, UBE2Q2, UBE2Z, UBE3C, UBL5, UBP1, UBR1, UBR3, UBR5, UBXN4, UFC1, UGGT2, UPF3B, UQCR10, UQCRB, USP10, USP15, USP16, USP22, USP28, USP31, USP34, USP4, USP48, USP5, USP8, USP9X, UTP18, UTRN, UXT, VCL, VDAC1, VDAC2, VDR, VEZT, VGLL4, VIL1, VPS13A, VPS13B, VPS13C, VPS26A, VPS37B, VRK1, VRK3, VTA1, WAPL, WASF2, WBP4, WDR13, WDR26, WDR48, WDR70, WDR75, WIPI1, WIPI2, WSB2, WTAP, WWC3, WWP2, XAF1, XPA, XPO1, XRN1, YBX3, YIF1B, YTHDC1, YWHAB, YWHAH, YWHAQ, ZC3H13, ZC3H14, ZC3H6, ZC3H7A, ZC3HAV1, ZCCHC17, ZDHHC7, ZFC3H1, ZFYVE21, ZMAT2, ZMAT3, ZMYM5, ZMYND8, ZNF148, ZNF185, ZNF326, ZNF335, ZNF385D, ZNF438, ZNF451, ZNF638, ZNFX1, ZRANB2, ZRSR2
